Gene lists read by software from the paper's tables and supplementary files (Rummagene). Names were converted to human gene symbols, whatever the organism studied; row order is not kept.

Genes (18): TLR6 RIGI TLR10 TLR4 IFI27 HPRT1 TLR3 TLR2 EIF2AK2 GAPDH ISG15 IFIH1 MX2 TLR7 TLR9 OAS1 TLR8 MX1
Column: vaccines-08-00508.nxml--Primer_Abbreviation_and_Full_Name

Paper: PMC7565700
